Paper: PMC12534504 (part 2 of 3)
Gene lists read by software from the paper's tables and supplementary files (Rummagene). Names were converted to human gene symbols, whatever the organism studied; row order is not kept.

Column: 41598_2025_20489_MOESM1_ESM.pdf-407-MYOM2
Genes (26): TRIM3 PNMA8A RPGRIP1L UBE2W PNPLA2 FEV ARL17A C8orf58 SMURF2 UBE2D4 GPR21 LRRC14B ZNF556 TWSG1 NXPE1 RGL2 MIEF2 TSSK3 CNN2 ABAT SETD1B ACKR1 RALA SEC16A OR7A5 YOD1

Column: 41598_2025_20489_MOESM1_ESM.pdf-408-EPB42
Genes (28): FRG2C TRIM43 PTCD2 MEOX1 SLC41A2 ASPRV1 HRC TRAPPC1 GIPR BTBD1 CCDC174 CLEC4F TMC2 TRIM17 UFM1 ZIK1 ABLIM3 RAB43 RPL12 HEMK1 TMEFF2 GARIN6 SLC9A7 HDGFL3 MIA GPX8 NKAPL MBTPS2

Column: 41598_2025_20489_MOESM1_ESM.pdf-409-PRSS55
Genes (26): OR1L3 PCDHGA1 PBLD PNPLA7 GAS2L3 NHLRC4 KIF2A SLC25A27 KCNAB3 MAN2A2 SIPA1L2 SLCO1B3 F8 GPR12 GNPNAT1 TBC1D9 AKR1B15 WDR89 TRERF1 INSRR NPC1 SLC1A4 TACSTD2 STX12 RESF1 TTC5

Column: 41598_2025_20489_MOESM1_ESM.pdf-410-CRTC1
Genes (28): REEP5 MUC1 GNG11 SFRP5 NOS2 PALM FN1 RPS25 LPAR3 GPR137B FBXO25 SLC38A4 NFE2L2 RHOA ALOX15B CFAP299 MYL1 SLC26A7 FAM135A NAA15 RERG FAM229B MTRF1L SEH1L ESYT1 ZIC1 SARAF XPNPEP3

Column: 41598_2025_20489_MOESM1_ESM.pdf-411-SLC7A10
Genes (30): DLAT OSBPL11 DAAM2 OR14A16 MBOAT2 WEE2 STK39 NCAM1 LHCGR SEC31B NLGN2 TRIB2 KLK13 MTF2 PTGR2 SLF1 IQCJ CNNM3 RTL3 HAUS6 INTS12 P2RX3 ICOSLG EI24 ANKRD40 METAP2 ANXA8 CSAD CRLF1 ARNT2

Column: 41598_2025_20489_MOESM1_ESM.pdf-412-HPX
Genes (30): PTN USP16 ZCCHC18 ENTPD1 DGCR2 PRRG4 CDKL3 CTDSP1 AGK NID2 CMKLR2 FOLR1 MGLL SVIP FERMT1 ZNF879 RFC3 CCDC184 BGN MEIS3 ZNF229 KCTD21 RNASE12 WDR86 SRD5A2 LUM EPHA4 GSAP RAB27A GARIN5B

Column: 41598_2025_20489_MOESM1_ESM.pdf-413-MEST
Genes (27): EIF3CL ARHGEF1 PRKAR1A SOX17 DRAXIN DYDC2 ORC5 THEM4 PARP4 STAT3 SLC20A2 HSF2BP WSCD2 KRT12 L2HGDH SCRN3 ADORA2B MAP6 MKRN1 USP42 ADGRF1 PLEKHG2 GLT6D1 RGS12 KLK2 GAS2L2 MIMS2

Column: 41598_2025_20489_MOESM1_ESM.pdf-414-NCRNA00
Genes (29): ADGRG4 IFNGR1 EPX ETV5 ANKRD34A CHRM2 CD59 ZBTB25 STIM2 MLIP SMPDL3A HIGD1A FAM149A LARP4 DCAF12 VAPA NREP GCNT1 SPTSSB ATP1B4 SLC2A10 SYT16 PHOX2A MAU2 LY6H PPP1R21 DAPL1 PCDHGA1 MYH8

Column: 41598_2025_20489_MOESM1_ESM.pdf-415-NAT1
Genes (30): SPATA4 CATSPERD PHLPP2 RIT1 MTERF4 TRIM24 HIF1A SGK1 GSTA1 EXD2 OR2M4 NUDT21 SMIM21 PDE8A TRPC4 CLDN18 METTL13 CYP2R1 ADAM30 ASB4 PXDC1 WASHC5 ACSM6 FAM221B TAS2R1 DNAH9 DNAAF11 MS4A8 MIDN IMPG2

Column: 41598_2025_20489_MOESM1_ESM.pdf-416-CALU
Genes (32): DARS2 TRNT1 TMOD2 DCTD GABRP GCLC SMARCA5 KTN1 ADAM20 NR2F2 VDR PLXNB2 BDNF PLCD3 RGL1 WDR5B CYP26A1 CEP112 TINAGL1 GFRA2 SDHD RPS8 LRP2 GDF9 LGR6 FBLN1 CNTROB ACAD11 SELENOP SYBU ROPN1B SLC35F4

Column: 41598_2025_20489_MOESM1_ESM.pdf-417-SDAD1
Genes (27): RAB40B COP1 DNM1 FNTB CPAP MICALL1 SLC39A12 NTN3 C1orf198 CPB2 RASIP1 SCARB2 DHX35 PLIN5 SLC25A52 TRAF3IP2 ANKFY1 CFAP70 HUNK PDE9A ATAD1 TXNDC5 OR2AE1 RXFP3 CYGB ROPN1 SRP9

Column: 41598_2025_20489_MOESM1_ESM.pdf-418-ZEB2
Genes (31): ACTR3B NXPH3 ABI1 ARHGEF5 PCDHAC1 CIRBP MIS12 IMPDH2 COL11A1 VAMP7 MDH1B SMAD3 ZNF75D HDLBP MCMBP MALL RARB NRP2 MAT2A HSPA12B ADGRG6 IFT70A RFK GJB1 BNIP2 CPSF7 AMY2B OLFML2B MAGED4B DOT1L EFNA1

Column: 41598_2025_20489_MOESM1_ESM.pdf-419-GDE1
Genes (29): IL17RB CCN4 ZC3H12C SLC44A4 GLYATL1 KCNB2 ENPP1 SIX6 TBL1XR1 WDR91 KCNIP1 SULT1B1 ZNF620 TMEM139 ZNF382 FAM170A COL21A1 COL16A1 RABL2A PIGM OR6B2 TBX22 LNP1 ROBO3 XKR6 BAIAP2L1 SPMIP2 LIN7A VN1R1

Column: 41598_2025_20489_MOESM1_ESM.pdf-420-LAMA5
Genes (27): NDUFA5 GPATCH1 ERCC5 FAM221A SDC4 FAM90A7 PALD1 METTL24 RORC CTSG BMPER PPEF2 ALDH3B2 WDR90 TMCC1 FAM3D NUP205 ELP2 ANAPC16 TAS2R9 ARCN1 OLFM2 ATG5 PRMT2 NCK2 RPL32 XRN1

Column: 41598_2025_20489_MOESM1_ESM.pdf-421-MGC2327
Genes (30): TSPAN12 LARGE2 TAF5L GIN1 GOLM1 EIF1B LINGO2 PRPF38A FBXO4 GRXCR2 CLDN5 PLAT KRT7 OGFRL1 USP21 GRM5 KATNBL1 CSNK1A1 RAB2B COL9A2 CHST15 INPP5B OR1Q1 FLRT1 CMA1 CYP26B1 SRSF10 SEC31A HRH1 KLF4

Column: 41598_2025_20489_MOESM1_ESM.pdf-422-EIF2AK4
Genes (25): RPRD1B CARD14 FBXO46 KRTAP5-7 ATG4C KCNA4 FEM1A SLAIN1 SASS6 RPL13A PARD3 SLC47A2 BLZF1 ADH5 OVCH1 RPS27A ZFP82 TYR PFKFB2 NTM PCDH11Y BTF3 DNER ATP11B ZNF263

Column: 41598_2025_20489_MOESM1_ESM.pdf-423-SIN3B
Genes (27): PTCHD3 HPN OR10A6 MAPK6 PLA2G3 RPS14 SDK2 LURAP1 CALML3 PPP2R1B NOP14 AHDC1 DIO3 GPC5 GTF2H2C RRAGB ITGB4 AMN1 PRMT3 TEAD3 CPNE8 NFATC2 IDS PRDX3 DCLRE1A MAPKAP1 FXYD1

Column: 41598_2025_20489_MOESM1_ESM.pdf-424-NCOA6
Genes (29): ADRB2 SULT1E1 KLHL32 CPA1 RAF1 PLEKHM1 SLC33A1 UBE2E3 FMN2 RNGTT WIPF2 SLC31A1 RPAP1 CHD4 SUZ12 DZANK1 SLC13A2 BMP15 PCDHGC3 DALRD3 OR2A25 SYNJ1 SYTL5 CHN1 TIE1 ARHGEF26 SYNE1 KCNJ14 DIS3L

Column: 41598_2025_20489_MOESM1_ESM.pdf-425-RPE
Genes (27): NT5C1B EFNA5 ACSM5 PCDHA5 CREB3L4 LEAP2 FARP2 GDAP2 ZNF331 LGALS12 VEZT LCN6 SLC4A11 GDF6 MEX3A OR51E2 C11orf87 EIF4H DRD1 LEKR1 OLAH STOX1 OR56B4 RND3 TCEA1 COX15 MED1

Column: 41598_2025_20489_MOESM1_ESM.pdf-426-C9orf144
Genes (26): OLFM4 COL4A6 ADGRA1 RGS6 RAX2 GALNT8 METTL21C AKR1D1 CHST4 SLC35G2 SRBD1 ARRB1 KLHL5 SLC1A1 MNMIP1 PRPS2 DHRS12 SLC9B2 CSPG4 MALT1 SH3BGRL PTCD3 PEX11A ACLY RCVRN ADAM21

Column: 41598_2025_20489_MOESM1_ESM.pdf-427-TDRKH
Genes (27): CLCN4 SLC35B3 MOB3B ZNF557 SNTG2 DCD ROBO4 KLB TNK1 AFP YY2 TULP4 GDF3 CDC23 GIGYF1 HPN TENT5B KCNN2 SLITRK5 PCARE RASSF2 GPR146 PCDHGB4 ARIH2 FGFR2 HSD17B12 SZT2

Column: 41598_2025_20489_MOESM1_ESM.pdf-428-KIAA1826
Genes (27): WDR3 MDFIC PIGL DMAC2L MGAT4A CYP4A11 SLC6A6 GFM2 MCTP2 GPHRB G3BP1 GPR160 NDFIP1 POGLUT2 ZNF846 ZBTB3 URI1 ZNF486 DOP1B CHD1 KDM4A RBM48 TPPP2 ALOX12 MYO5A DPY19L1 LIPJ

Column: 41598_2025_20489_MOESM1_ESM.pdf-429-C4orf42
Genes (28): PCDHA8 ASB8 FGFRL1 PI16 HSD3B2 GOLGA8B ARL8B NFIX CYB5D2 GLYATL2 NCBP1 KPNA6 CABP4 OTULINL LIMS2 ZNF26 STRADB FIGNL2 MID1 ELAPOR1 YIPF5 MFHAS1 TRPV1 ARSG GRK3 OXTR JPH2 ETF1

Column: 41598_2025_20489_MOESM1_ESM.pdf-430-NUFIP2
Genes (30): RAI14 PCDHGA1 SDR16C5 RSPO2 ZMYND12 PDE6C HTRA1 KIF16B GATA6 ZSCAN4 FAM53C KLK11 OR2A12 RAB3GAP1 SCRG1 FNTA MBNL1 CRYAB OSBPL9 CAPN6 SYDE1 HACD1 ZNF883 POGLUT3 KCNK2 NUP35 SHOX2 ING4 TMEM242 ATP1A4

Column: 41598_2025_20489_MOESM1_ESM.pdf-431-ECHDC2
Genes (29): KCNS1 MAP3K6 TBCCD1 TUBB2B C1RL NEDD1 MED13 GEMIN8 KCNMB2 OSBPL3 FABP7 TMEM267 KLHL3 HLCS GSR RPL29 RFX8 CAPN13 DRD5 CNTN6 MGAT3 BPIFB3 MMP23B COL1A1 ODF4 TFDP3 PDCD11 CAP2 GOLGA8F

Column: 41598_2025_20489_MOESM1_ESM.pdf-432-STX6
Genes (29): GPC3 TP53TG3B OR2AG2 DLL4 MBP FMO4 CCPG1 CSN1S1 HSD17B11 COPA NET1 EPPIN LHFPL1 PRKX PCDH9 GABRA1 SERPINB2 CTSO HNRNPLL GIPC3 CPNE3 CCDC82 PRRX1 APBB1 F13A1 OR2F1 CCNJL CAST NOG

Column: 41598_2025_20489_MOESM1_ESM.pdf-433-MAP3K5
Genes (32): SAMD12 LRRC4B ARHGAP1 CHMP2B C16orf89 FYB2 LTA4H SCARA3 GAL3ST3 TPH1 ILDR2 ANKS6 FBXL16 BRD8 NFKB1 MAP7D3 SORT1 OR5P2 UGT2B15 KRT5 SRPX2 GPR27 TUT4 CNOT2 SMCHD1 TMEM39A C1QTNF9 AMBRA1 CCN1 U2SURP ABCC3 LIMS3

Column: 41598_2025_20489_MOESM1_ESM.pdf-434-DACT2
Genes (27): TDRD1 ARG1 JUN ATP2A2 TBX5 GCC1 PAPLN GCK CTCF TCERG1 ALDH1A1 RTRAF THAP6 MCF2L MMACHC EFHD1 ANGPTL5 CASKIN1 FST GATC NHSL3 HNRNPK DDX25 TMEM178A EYA2 PSD4 SMC2

Column: 41598_2025_20489_MOESM1_ESM.pdf-435-GABRG1
Genes (28): BPNT1 CCDC88A TSPAN5 PNN SYNRG UNC13C C14orf180 CRTAP ZNF213 AOX1 KDM1B BEND6 SCHIP1 MYL7 ATG16L1 CCDC170 H3-4 DPT TASOR2 ZNF497 EGFLAM SLC10A1 LANCL2 PHF14 FOXC1 HSPB2 HFE TMEM170A

Column: 41598_2025_20489_MOESM1_ESM.pdf-436-DSTN
Genes (30): BFAR KCTD4 EDN2 PMP2 CCDC177 EHD3 ZFP1 C2CD3 RRAGC KLF10 SLC16A5 LRRC1 GLIS2 IARS2 RBP4 IGDCC3 KCNC4 INTS10 RAD51B TRIM72 MTUS2 TIMP4 NPNT PIP5K1A OXCT1 XRCC5 IFT56 PROSER1 SCUBE2 FHIT

Column: 41598_2025_20489_MOESM1_ESM.pdf-437-LBXCOR1
Genes (29): ZKSCAN2 MYLIP MCL1 UNC5CL ZNF44 SHMT1 SGIP1 CCDC85C HADHA CWC22 NFX1 DCLK1 SBF1 STK36 ANXA8L1 STOM ZNF274 SLC22A13 MXRA8 THAP12 SACK1B HTR2B KLK3 PLEKHG4 ST3GAL3 ARVCF OSGEPL1 ABCC4 CASC3

Column: 41598_2025_20489_MOESM1_ESM.pdf-438-CNGA3
Genes (28): DISC1 MAPK4 GPRIN2 NTN1 COG7 ADAMTS2 AGAP4 FGF18 ZNF747 DNAJC3 YIPF6 ADPRM PRRG1 KIAA0040 RPS15A ZNF804B MED22 MLNR SLC14A2 SNURF PI15 KLHL12 FOSB IRAG1 ZNF578 IQCB1 STOML3 COPS2

Column: 41598_2025_20489_MOESM1_ESM.pdf-439-GDF5
Genes (27): C4orf46 DPY19L2 RAB6A A2M SYN3 PEX2 LRRC31 BDH2 ZNF687 ARC NPTX1 C6orf132 CYP27C1 ORC2 GFOD2 AGBL4 KAZN ADCYAP1 PLGLB2 HAS3 GPR152 EFHC2 NOXRED1 PDXDC1 LSAMP C5orf15 CD207

Column: 41598_2025_20489_MOESM1_ESM.pdf-440-MFSD9
Genes (31): GABARAP TRPM6 CHUK SDCCAG8 EXOC2 BBS2 PAMR1 MMP21 EDAR ITIH3 DEPDC5 SYT9 ACP6 CACNB2 MAPRE2 TGM5 ZIC4 NCMAP FTO ANO2 DYNC1I1 CPAMD8 MYADM C3orf49 ZNF732 MYH1 ENC1 PRPH2 PPP2R5E USP43 MYH7B

Column: 41598_2025_20489_MOESM1_ESM.pdf-441-LYVE1
Genes (27): URGCP CTR9 PTPRJ ZNF587 TMEM107 ENOSF1 LGI2 PGR WDR87 CALHM5 CPA3 KATNAL2 ARFGAP3 RAPGEF3 KCNV2 SLC26A4 PITPNA NMT2 ZNF93 ADGRE3 CDC14A PRKAB1 COQ7 ARSL SLCO1C1 PEA15 SNIP1

Column: 41598_2025_20489_MOESM1_ESM.pdf-442-CAD
Genes (29): RIC8B NCOR2 USP6NL ZDHHC23 DLST ATXN7L1 GPC6 LENG8 TMEM108 SULF2 ZNF138 GGTA1 TFAP2A TSPO2 ZNF77 ZPBP SYCP2L PLAAT5 SUCO GRB7 PDE4B EPHA7 TCF23 KRR1 DUOXA1 SYT7 CPO PMS2 VASH2

Column: 41598_2025_20489_MOESM1_ESM.pdf-443-ZKSCAN5
Genes (29): BHLHE40 PCDHA2 ROBO1 SPDYE8 ATL1 HSPA2 CLDND1 PTX3 CAVIN1 PEX7 GLP1R CCSER2 GASK1A GRM3 FEZF2 YY1 RUNDC1 SUGP2 PNMA8B ZNF74 MAOB INTS9 TRMT10B NLGN4Y GPR63 SGK2 ANKRD42 SPRTN ZDHHC2

Column: 41598_2025_20489_MOESM1_ESM.pdf-444-FOXA1
Genes (30): LZIC CDADC1 TTYH1 ASB11 SMN1 POLN PDE4D AMOTL2 CERK SSH2 CTNNA2 MOGAT2 FMN1 SYT10 CAPN11 SPMIP4 LMOD2 HFM1 FGF13 C8orf48 PCOLCE2 GSDME KY RGPD1 CLIP4 OTC MIPEP SOX8 CFAP58 BCL6

Column: 41598_2025_20489_MOESM1_ESM.pdf-445-PCDHA13
Genes (26): CEP78 SRGAP1 LOXL2 TF NLRP11 PNLIP TRIM63 ZNF343 TGS1 MIPOL1 HSPB7 ANKRD46 LMX1B LIPI ABCG4 NAMPT KRT15 FAM184A GAN PTPRE NFATC2IP SPCS3 STYX CADPS KLK8 ZSWIM2

Column: 41598_2025_20489_MOESM1_ESM.pdf-446-SERHL2
Genes (27): RSRC2 PLS1 FILIP1L TRAM1L1 CDS1 MCCD1 PRPF4 LIN7C OR7C1 TESK2 LDAF1 FAM81A HACD3 HIF3A NDN SCGN KCNIP2 ZNF480 LGALSL CPE TRPC5 RUSC2 MCFD2 KLHL40 BEND5 VAMP1 COMMD6

Column: 41598_2025_20489_MOESM1_ESM.pdf-447-ANAPC4
Genes (30): PEX12 HCAR2 CLCN1 GLUL FAM107A EGR2 NEXMIF FPGT CDH7 PATZ1 OR2A7 HPS5 FAM135B WSB1 ANKHD1 IARS1 OBSCN SYT15 DCAF5 ADHFE1 ANXA4 TMED4 THBS1 GRP MCTS2 DPYD HNRNPA1 P4HA3 TIFA ENOX1

Column: 41598_2025_20489_MOESM1_ESM.pdf-448-TBL1X
Genes (29): ST7L TMEM204 TSEN2 MED4 SGCE FER1L5 KANK4 ABI3BP TAF2 LRRC37A PP2D1 WFDC6 PPP1R16B DZIP3 HTT DRC5 TGFBR3 DPP10 PCDHA9 MOCS1 ZNF35 MKX PICALM GNAT2 ZBTB21 SPATA25 PCDHGC4 SIDT2 NIBAN2

Column: 41598_2025_20489_MOESM1_ESM.pdf-449-YY1AP1
Genes (28): RBM39 DCUN1D1 CTXN3 NDUFS1 ATP11A MYC MOAP1 CDAN1 EPCIP SRSF6 FAM86B2 ATP13A4 BEX4 PLXDC1 PCDH12 GCOM1 GSTM5 R3HDM2 ZNF20 RPS12 MYO1D ACVR1C TNN BIRC2 MEX3D CRB2 DLG5 RHOB

Column: 41598_2025_20489_MOESM1_ESM.pdf-450-DCTN5
Genes (30): CTNNA3 CD24 ZNF23 WBP4 ZNF584 TLCD4 OR2A2 ODF2L PLAG1 MTNR1A NUTM2D PLK2 MRAP TRIM29 AP3M1 CORIN EEIG2 PLEKHH1 TRMT44 ABR RMDN2 TLN1 DEUP1 NPAS3 SIM1 PRR16 ZNF285 ACTN1 PPEF1 ADRA1A

Column: 41598_2025_20489_MOESM1_ESM.pdf-451-LOC38764
Genes (28): TRMT2B AFG2A TVP23B VEZF1 METAP1D DCC ANKRD29 GJA1 CERS6 MTHFD2L METTL8 VTA1 GLT8D1 RRP15 CCDC25 PIH1D2 NOAZFP MGAM ZNF675 SIGLEC6 TSPAN8 P2RY2 AGXT2 RSPH4A PNMA6A PNMT MFSD8 ATN1

Column: 41598_2025_20489_MOESM1_ESM.pdf-452-TAGLN
Genes (25): ZNF418 TMC3 ARMCX1 AHCYL1 RETSAT ASAH2 ODAM NPHP1 LRRC18 PLXDC2 VWDE FAM47A FNDC5 NUDT4 SUMO4 KALRN ADO KCNJ12 UPP2 GNA12 AK7 ATP2C1 SYNGAP1 IGBP1 GOLGA8A

Column: 41598_2025_20489_MOESM1_ESM.pdf-453-HIC2
Genes (32): HADH SLC7A14 PRG4 FRRS1L CASP6 ERBB2 TIPRL RSRC1 BBOX1 ABCB5 PURA SLC6A4 ZNF460 ZNF618 INMT FGD6 ARMC10 TMEM128 FIGNL1 NME5 TP53 SNX1 HSDL2 PCDHGB5 SPIDR POF1B SRRM1 C22orf39 BRINP3 WDR43 PDLIM1 CDC42EP3

Column: 41598_2025_20489_MOESM1_ESM.pdf-454-CTF1
Genes (28): NAP1L1 OR11L1 CCDC80 CCDC126 CAND1 CHN2 STEEP1 SLC16A6 HADHB ZFAND5 RASSF10 WNT9B IPO9 SEMA4B DVL2 PPP3CA FOS GCNT4 ANTXR2 UBLCP1 CD109 KIF5C ASB12 ZBTB12 DKK4 ERI1 TAT RPL7A

Column: 41598_2025_20489_MOESM1_ESM.pdf-455-RAB36
Genes (27): ZNF350 SNTB2 HES2 STC2 PGBD1 KCND2 OTUD1 CRHR2 DES AZIN1 LDHAL6B PARP16 TP53AIP1 C14orf39 NKX3-1 PCNX2 DRD2 STRN3 AZGP1 PTH2R NAXD DYNC1H1 MACIR SYT16 FUT8 GABRR1 MRGPRX2

Column: 41598_2025_20489_MOESM1_ESM.pdf-456-SLITRK4
Genes (29): ADCY2 NRXN3 CABLES1 LAMB2 PZP CDK6 ARL5B CYP2U1 NME7 S1PR1 BCORL1 MEGF11 ITIH2 COX10 SCN11A NBEAL2 ELP3 DOK5 GRIK4 RBBP4 UBE2K IGSF22 CHURC1 MGARP CALB1 ZNF300 NLRX1 LRP1B SLC4A4

Column: 41598_2025_20489_MOESM1_ESM.pdf-457-IQCA1
Genes (28): SLC35E3 C6orf89 INPP5J FBN2 ZNF107 EIF4G2 TSPAN14 CIMIP6 FBXO36 RNF183 MITF DHX8 MRGPRX3 ADGRG2 NARS1 MAB21L3 VCPIP1 TMEM98 STXBP1 FNBP4 SLC2A12 CFAP157 COLEC10 WDR93 TMEM33 GRIK2 POLDIP3 COX6B2

Column: 41598_2025_20489_MOESM1_ESM.pdf-458-PLXNC1
Genes (31): ZSCAN29 MTMR8 OR5K2 ANKRD26 OR2T33 TMED7 ZNF362 PPDPFL CCAR2 TMEM254 ZNF583 GHRH CYP4F22 FZD10 XBP1 RCAN2 WDR17 KCNA1 OMA1 APLNR KIFAP3 EHD2 IL17RA PCDHB8 CNOT8 ANKRD34A LIN52 NXNL2 SLC19A2 KLHL21 ZNF442

Column: 41598_2025_20489_MOESM1_ESM.pdf-459-KRT14
Genes (30): MYCL LRRCC1 CHN1 PHKB MYO3B CD36 FAM120A UBXN4 CATSPER1 CCDC148 COL24A1 RAI2 CSNK2A1 CMTM5 CCT8L2 MINDY4 MREG TANK GABRB3 ADARB1 SHOC2 ITGA1 ZNF100 PLRG1 BNC1 SCGB3A1 DENND2B EFHB BMP4 TACR1

Column: 41598_2025_20489_MOESM1_ESM.pdf-460-ACTG2
Genes (29): WTIP TACC2 FAN1 EPHX2 SCN8A ADH1C NRIP3 TEP1 ZNF37A ITPRID2 IL33R ZNF195 ANKRD13A KLHDC2 DIRAS3 SCOC ATP13A5 BTG1 KYAT3 MYO10 PPP2R5C OBP2B PRX ARL14EP ACBD3 ATL3 ZNF99 ZNF597 OSR1

Column: 41598_2025_20489_MOESM1_ESM.pdf-461-GABRB1
Genes (29): BBS5 HERC3 SFT2D3 AP3B1 GP5 ALPK1 SH3GLB1 TMEM135 RAP2A ZC4H2 CCDC178 SLC8A3 CSNK1A1 IGSF9 TAF9B KCNQ3 PCDHB14 CYP4F8 PTPRS TAS2R13 REEP6 PIP4K2B CDH23 KHDC4 CHMP1B BBS12 CLSTN2 TPTE CEP104

Column: 41598_2025_20489_MOESM1_ESM.pdf-462-PEX3
Genes (28): UBP1 FGF2 LHFPL3 ADAM9 CNR1 NSG1 ZFP90 MAPK14 ACKR5 NFYB P2RY12 AAK1 KLF11 HSD17B13 ARHGEF1 AGGF1 GALNT5 SUPT20H MKRN2 NAA35 QNG1 ZNF569 OSBPL6 CTNNAL1 CAPN8 NLN CDK15 AP1G1

Column: 41598_2025_20489_MOESM1_ESM.pdf-463-RGN
Genes (26): BMP8A POLR1E FGF16 PCSK6 ZBED11 PPP2R3A ADD1 CAMKK1 CASP2 INHBA RNASEL DDX59 TMEM209 MMRN2 ZNF398 RPS18 STAC CCDC30 HNRNPF ST8SIA2 ARL5A BAHD1 RRAS2 OCA2 RIN2 BAZ2A

Column: 41598_2025_20489_MOESM1_ESM.pdf-464-MMGT1
Genes (27): PLPP1 COLGALT2 RACK1 TMEM45B ULK2 GAPVD1 ATXN2 FNDC1 CEP135 WWC3 THAP10 TTLL7 ACACA SLC19A3 ZNF680 MTM1 MYOZ3 NRSN1 PRDM6 TNFSF11 HIVEP2 COL1A2 DIPK2A RPL14 RTN4RL1 NALF1 TAPT1

Column: 41598_2025_20489_MOESM1_ESM.pdf-465-NAP1L6
Genes (27): PLIN1 HEY1 LIPH DARS1 GPM6A TMEM63C ABHD2 YBX3 FOXL1 LRIT3 DPH1 DDHD2 RABL2B POLR3A UBE3C MED14 NEBL FRS2 SHC2 PRODH CYS1 PCDH17 CLDN1 VPS35L TTC8 VEGFC ACACB

Column: 41598_2025_20489_MOESM1_ESM.pdf-466-GLP2R
Genes (29): PTPRZ1 CEP20 PRR12 ANGPTL2 OSBP PARP11 SPDYE6 PLPPR4 PUS7 STAM NSL1 PRUNE1 ZKSCAN4 RIMKLB MEGF10 AMOT SCMH1 TUBGCP6 UST BNIPL PPP1R3C PLAC9 NOTCH1 GCN1 FBLN5 ASPA SRSF5 ADAMTS8 GLS

Column: 41598_2025_20489_MOESM1_ESM.pdf-467-SH3YL1
Genes (30): SLC35F3 PLEKHG1 FRMD3 PRELID2 MMS19 MYO1C ANKRD35 RBL2 PAM CCBE1 GLIPR1L2 PRELP THBD SMIM15 APCDD1L ZMYM6 VILL NUP214 USH2A AREG ELOVL2 MCU NUS1 FLCN PALM2AKAP2 TMEM59L AGPAT4 ZFYVE21 HELB IDE

Column: 41598_2025_20489_MOESM1_ESM.pdf-468-GTF2H3
Genes (28): SLC30A1 PHAX LARS2 ADAT1 APLF NUDT13 CKMT2 SV2C TENT5D GALNT16 BCL2L15 STAU2 ADAMTS2 PPP6C NME9 PPP4R1 ZFHX3 CASP12 EARS2 SNTN MMS22L PPP4R3A PUS7L TRIM52 TCF20 ESD N4BP2L1 FREM2

Column: 41598_2025_20489_MOESM1_ESM.pdf-469-GRIN1
Genes (31): TFB2M GPC4 UCHL5 LIX1L ANOS1 IL1RAPL1 ZNF155 HOXA10 ENOX2 RNASE4 PTGR1 RAD1 NAV1 LIMK2 INSIG2 NECTIN4 G6PC2 HMGB1 NAA25 GUF1 URB2 PXMP4 ITGB5 AHCTF1 MTOR RRN3 FITM2 AVPR2 PRSS37 ADH6 F2RL2

Column: 41598_2025_20489_MOESM1_ESM.pdf-470-OLFML2A
Genes (28): IL1RAPL2 MYOC TCTN2 SETX PLCL1 UAP1 ALX1 CEP295 LLGL1 SANBR TSHB PHF12 TTC12 NPR2 FRMPD2 TAOK3 ARFGEF1 TMEM218 HMGCR MKNK2 TFPI RAB28 OPN3 BPNT2 CHD8 RNF182 DACH2 ZSCAN9

Column: 41598_2025_20489_MOESM1_ESM.pdf-471-ISM1
Genes (25): IKZF2 PAPOLA TNFSF15 DLK2 ZNF549 EIF2AK3 SNAPC3 HELZ TRARG1 RBM44 GNL3 ZNF324 CPEB2 ASCL4 MMP28 EPHB4 MIS18BP1 PLEKHG4 USP4 IL13RA2 SLC39A14 CEP63 RASD1 AREL1 FLNA

Column: 41598_2025_20489_MOESM1_ESM.pdf-472-C11orf41
Genes (30): PKD2L2 DDIT4L HIBADH EIF3F CDK8 NUP155 LMO7 PAIP2B MAP7 CSN2 ZBTB49 MEDAG USP24 GXYLT1 PITPNM3 DYRK1A TNS4 TMEM231 ZNF135 GSPT1 MEF2A ADAM33 CYP4A22 SCFD2 GRM1 MXD4 PRDM16 CYP4Z1 STEAP4 FGFR1OP2

Column: 41598_2025_20489_MOESM1_ESM.pdf-473-TRIP12
Genes (30): TGFB1I1 RNF133 IKZF4 CA13 GRAMD2A REPS1 ASAH1 DSG3 SYNPO2 KIF26B NDST2 CLDN11 FKBP7 TNMD TAF8 C8orf34 PAXIP1 TULP3 NEK3 ELAVL2 ZSWIM5 DGCR8 MIA3 ACSBG2 ATXN7L3 ZNF516 USP48 PCDHGA1 CCSER1 ATL2

Column: 41598_2025_20489_MOESM1_ESM.pdf-474-UBXN8
Genes (28): OCRL SALL1 ZNF85 GABPB2 POU3F3 VASH1 UBXN10 SGCB TBKBP1 APLP2 SLF2 ZDHHC6 IMMP2L NEXN GALNT13 GOLM2 STXBP6 CTAGE6 DHX29 PROKR1 COL5A2 PEX11B EPGN TNNT3 CEMIP ZNF630 TNIK LRRTM1

Column: 41598_2025_20489_MOESM1_ESM.pdf-475-SRL
Genes (27): CD44 IHO1 RABL3 DMBT1 BRPF1 MAP3K2 PUS10 DDX21 COL10A1 BAMBI LRGUK MAP4 MAPK10 CNOT4 DNAAF2 GPBP1L1 SYT17 TNRC6C GPCPD1 COX18 CCDC91 CFAP418 MRGPRX4 ZNF610 LSM14A PCDHB10 EIF4E3

Column: 41598_2025_20489_MOESM1_ESM.pdf-476-MASP1
Genes (31): TRDN PXYLP1 KIF1B MAGEE1 TNC IFFO2 ZNF589 BTBD18 TBX20 GINM1 CIDEA XKR4 ITGB6 NR3C1 FBXO48 CYP3A7 LRRC15 ZFP92 CSRNP2 PCDH20 QSOX1 TAF1B MET CCNB1IP1 ADD2 DCUN1D2 SLC2A4 FABP4 DKK3 CRISPLD2 PDE7B

Column: 41598_2025_20489_MOESM1_ESM.pdf-477-PAPPA
Genes (27): UGDH CHSY3 USP30 ZNF287 ANKIB1 RASSF3 TBC1D23 BARD1 CELSR1 PTH1R IVNS1ABP CFAP126 CCNC MYPN TSR1 ETV4 PKP1 KIF26A CLIC4 PTER SLC71A1 RAB40A GLYAT ME3 MAK16 KLHL14 AQP7

Column: 41598_2025_20489_MOESM1_ESM.pdf-478-COL17A1
Genes (27): MTARC2 TNFAIP1 BCL7A DLX1 PEX19 LNPEP ZNF664 DMRT2 PLIN4 AXIN2 HRH4 AP5M1 NAF1 SALL4 RBM20 EGR3 S100PBP SETDB2 CD2AP TMEM167A GYS2 APH1B CCN6 ASTE1 CD200 CMTM6 ALG9

Column: 41598_2025_20489_MOESM1_ESM.pdf-479-ADAMTS
Genes (30): LPGAT1 ANK2 STXBP4 AUTS2 PAN2 PI4KA TCEANC2 OR13G1 NEK9 MICAL3 HECW2 GCNT7 KBTBD12 EPB41L5 PEX13 OTUD7A WBP1L PHKG1 PPWD1 HAPSTR1 AGO1 FKBP9 ARL13A ZRANB2 CCN2 LVRN VGLL3 USP9X FAM161A RBMS1

Column: 41598_2025_20489_MOESM1_ESM.pdf-480-TMEM200
Genes (27): TYW1B INS-IGF2 AIRIM GTF3C2 CADM1 CAPN5 ZNF384 DOCK6 ABCA9 RPL31 SIX4 PIK3C2B ZNF184 PKIA SSH1 PDP2 COBLL1 KPNA3 FEZ2 DNAL1 CHN1 CRYZ MEF2C ZSCAN21 SRARP CDYL2 GGT6

Column: 41598_2025_20489_MOESM1_ESM.pdf-481-EPB41L4B
Genes (29): GRHL2 RNF138 NOP53 MAP9 MAOA NCAM2 CYP3A5 NLRP12 AJAP1 USP25 CEP76 MYL3 SUN2 OR4F21 PDZRN4 NDRG2 SLC16A11 TMEM150A ZSWIM6 B4GALT6 ZNF606 NRN1 PTPN5 CHRNB2 NPR1 MAMLD1 CRCP SIGLEC15 LDLRAD3

Column: 41598_2025_20489_MOESM1_ESM.pdf-482-SMURF1
Genes (31): ZDHHC15 NACC2 DDX18 SPAST ARHGAP44 KCNJ13 TRIOBP C17orf107 TOP3A PRSS16 TUBGCP4 NWD2 SLC9A3 SPATA6L CRACR2B CHML MBD1 OPA3 FAM193A RPAP2 ADRA2A SLC35D4 LPAR1 NKAIN3 ZNF816 ZNF177 METTL14 KHDRBS2 LEP TAX1BP1 ZNF799

Column: 41598_2025_20489_MOESM1_ESM.pdf-483-RARS2
Genes (29): SNX4 USP17L2 FOXI2 FLT4 TBC1D24 SRCIN1 MGP FAM241A DHX40 UNC5D GATAD1 TDRD10 CCDC146 PCDHGC5 FBXO9 CEP290 TMPRSS2 ABCB1 NDEL1 ISL1 CCDC3 SNAI2 RBFOX1 PRKAR2B GPR156 GFAP MATN2 ZNF623 SYTL4

Column: 41598_2025_20489_MOESM1_ESM.pdf-484-MS4A2
Genes (31): SPINK8 PALM2AKAP2 DLEC1 ITM2A ADD3 PRKCH ZNF91 GRM6 CDON JRKL PTBP3 FRMD4A PGGT1B CIDEC RNF41 SPHKAP ARL4A MTMR1 SLC30A7 ZBTB7B POLA1 MACC1 TMEM164 THAP9 MAP3K15 CUL9 CYP3A4 BCL2 CSRP1 ATP10D GREM2

Column: 41598_2025_20489_MOESM1_ESM.pdf-485-BCL10
Genes (29): NT5DC2 ZNF805 PPM1B SKAP2 ISG20L2 HS3ST4 PTEN KLF15 GPD1 SATB2 LAMC2 HAUS3 PTCH2 RAB23 RNASE7 EXOC8 SIPA1L3 LIPE RAB5A RBMXL1 LHX4 ZNF738 FMNL3 CAPZA3 MFAP4 CCDC125 CLIP1 INTS4 UBR7

Column: 41598_2025_20489_MOESM1_ESM.pdf-486-GPATCH2
Genes (30): SEC24A AGMO FAM133A KCTD9 THBS2 PPP1R13L WNK4 PPP6R3 PDCD4 SP2 LRRK1 SFRP4 ZFX EIF1AX CLCA2 PTPRD DCT NICN1 TRPC6 BPTF RAB9B PAFAH2 SYT2 TAS2R19 METTL18 TMEM74 PTGFRN TIPARP BRD4 FOSL2

Column: 41598_2025_20489_MOESM1_ESM.pdf-487-TFCP2L1
Genes (27): CBLN4 MYO1E MSRA ANKRD52 PCDHA12 PLXNA1 ASCC3 P3H2 KCTD8 LHX6 RGMA TDRD5 KDM4B ANKRD36 PRKG2 WASHC2C SACK1G TMEM144 KCNJ2 MAGEA8 CEP126 MARS2 CREB5 TXNIP ELOVL5 SNED1 SPARC

Column: 41598_2025_20489_MOESM1_ESM.pdf-488-STX1B
Genes (27): SAMD15 BMERB1 PALMD KCTD12 EZH1 HMGCS2 NACAD SRSF12 SLC26A5 HOXA11 TADA2B DNAH2 SETD1A DCTN4 NEK10 CPED1 ARMC2 DCX USP7 IL17D SLC16A2 LPCAT2 NSD3 DCAF6 DNAH12 XYLB EDRF1

Column: 41598_2025_20489_MOESM1_ESM.pdf-489-TMEM48
Genes (29): SH3RF3 SMC3 ITIH5 COPG2 PCK1 SESN3 CHRM5 GAS1 TASP1 REEP1 RABEP1 BEND7 PABPC5 CLIC6 EDARADD CYP7B1 LRATD1 MAP4K4 CRHR1 OR2A4 ADGRD2 PROM1 BHMT2 PCDHGB2 NAT2 MSH4 FAXDC2 PDC P2RY4

Column: 41598_2025_20489_MOESM1_ESM.pdf-490-TRPC3
Genes (30): DROSHA SCP2 SLC25A30 PRRC2A METAP1 FLG2 IL1RAP SOX10 KCNB1 WNT8B ZBTB39 TSPAN18 CAPZA2 EPM2AIP1 NCAPD3 GRAMD1C FGFR1 XPC CDH10 RNF39 ADGRA2 SATL1 CD300LG NUMA1 TECTA COLEC12 ZNF14 TOM1L1 LNX1 ARHGEF2

Column: 41598_2025_20489_MOESM1_ESM.pdf-491-KLF6
Genes (28): IQCF6 TRIM35 DACT1 AFAP1L1 TAF13 MUC7 FSD2 FOXE1 XKR5 CLN5 CSDC2 SMR3A RASL12 FASTKD2 UBA3 IBTK ATP8B2 APOL5 BMAL1 FBXL2 ZNF469 PTPN4 CTNND2 FRAS1 MAST4 KLHL13 ATP9A PTGER3

Column: 41598_2025_20489_MOESM1_ESM.pdf-492-KIAA0649
Genes (31): IL1R1 RB1 ZAN NAIP RP1L1 BCL9L DNAJC24 CXCL12 ITSN2 STARD8 THSD1 CCDC14 HTR1A ARRDC4 SGMS1 TMEM131 ZNF217 ARSK OPA1 MTMR2 CATSPERE HSPB6 ZNF880 TMPPE RCBTB2 GPR157 ZNF512 HSF2 SLC6A1 ZIM2 NACA

Column: 41598_2025_20489_MOESM1_ESM.pdf-493-CCNDBP1
Genes (29): CYP7A1 TCAIM RALBP1 DNAJC18 PANK1 CNIH3 TMA16 EPS15 PLCE1 DIPK2B PCID2 ZNF674 RBM46 SLITRK6 SLC25A37 ADAM17 FSD1L RNF170 EDA2R CACNA1G VPS26B LAMB3 KCNE1 MED17 DCN EXOC4 SORCS3 EPHB1 C1orf226

Column: 41598_2025_20489_MOESM1_ESM.pdf-494-ERLIN2
Genes (26): WNK3 RADX CSNK1G1 FNDC4 BCL2L2 CHRDL1 GLRB ZNF19 GOLPH3L VPS37A EIF4G3 SDHAF3 IRS1 EDEM1 ZNF8 TMLHE ADSS2 NEGR1 NBR1 SLC10A7 ARMCX6 WDTC1 TCEAL2 PRDM11 CFAP57 ELAPOR1

Column: 41598_2025_20489_MOESM1_ESM.pdf-495-MLLT10
Genes (25): YTHDC2 CAMKK2 ETV6 BARHL1 PNPLA8 RTL9 ADAM23 MMAA LYPLA1 SECISBP2 PCDHB16 POLR2A ID4 ACSM3 COL5A1 RHOQ SRF CNN1 TMEM87B WARS2 SLC17A5 TIAM2 ITCH NXPE4 ZBTB47

Column: 41598_2025_20489_MOESM1_ESM.pdf-496-FBXO28
Genes (29): ALKAL2 PKDREJ G2E3 KIF3A COMMD1 LAMA4 NT5C1A NEK11 ABCE1 FAP PTCHD1 TSN ZNF154 PARG UGT8 SHC4 DLL1 CA8 MEX3B FAM185A ZSCAN31 UVSSA LYPD6 DHX32 SAMD4B NRIP1 TRIM45 TTF1 INSYN2B

Column: 41598_2025_20489_MOESM1_ESM.pdf-497-SMEK2
Genes (26): SMAD7 CNTF DIMT1 KLHDC7A ACVR1B OVCH2 RSPRY1 CDKL1 TRIM68 SAXO2 DNAH1 ZNF860 KDM4E LRRC32 UGT2B11 PAXBP1 SPX FAM180A LRRC34 COL4A5 LARP1B TMEM123 ANKMY1 ABCB10 RFPL4B ECPAS

Column: 41598_2025_20489_MOESM1_ESM.pdf-498-SDCCAG1
Genes (30): SLCO1A2 RECQL LAMB1 TAS2R14 GPR17 MBTPS1 PABPC1 PGPEP1 ZNF689 PRKD3 PCDH19 THAP1 EYA4 CSN3 SPATA7 SERPINE2 TAF1A SLCO2A1 FCGBP CHRM4 POLR1G ZFP30 DPYSL3 CNOT6 SPPL2C LRRTM2 HS6ST3 AKAP10 ZNF215 TDRP

Column: 41598_2025_20489_MOESM1_ESM.pdf-499-NCRNA00
Genes (26): MAGT1 DIPK1C FSTL1 GYG2 ACADSB GRID1 ARHGAP1 SNX33 MLLT6 FBXL22 POLR3E KCNQ4 DORIP1 LDB1 USP28 ARK2C CLUL1 FBXO11 JAK1 PIP5K1B EXOC5 GOLPH3 XRN2 SEMA3G GPM6B PRDM15

Column: 41598_2025_20489_MOESM1_ESM.pdf-500-ACTA2
Genes (28): VAV3 ZNF98 IRX1 ZNF700 PRMT6 SENP1 TPM1 UNC5C MXRA5 IGSF9B GRM7 CHRNA7 POSTN SEC14L2 TEX9 API5 NXT2 EBF1 LMX1A UBR4 SLC22A23 DLGAP1 SEC63 WDR44 ULK4 NTNG1 GAS2 FNIP1

Column: 41598_2025_20489_MOESM1_ESM.pdf-501-GPR85
Genes (30): KIF13A HECA IGFN1 PAPSS1 ZFP91 MAPT BTG2 SUPT20HL2 SFRP2 C9orf85 TCAF2 TRMT11 KITLG SLC4A8 ZBTB33 F3 OR2AK2 PLCB1 OR2T8 ZNF607 HUWE1 GMFB TBC1D15 SUSD5 FAR1 MFAP3L FAM199X RNF6 ZNF302 DMGDH

Column: 41598_2025_20489_MOESM1_ESM.pdf-502-GATSL2
Genes (29): ZNF211 RYR3 ZNF280C NECAB1 EXOC1 FBXO8 DNAI7 DEPDC4 VLDLR ZNF92 CDH19 RFX6 STXBP3 ZNF208 PLEKHH2 PCDH7 INTS3 EXOC6 ZNF473 SPDYE3 RASSF8 DCUN1D3 SLC15A2 RPUSD4 TAS2R50 GLB1L2 NXPH1 WASF1 HCAR3

Column: 41598_2025_20489_MOESM1_ESM.pdf-503-MPV17L
Genes (30): HOMER1 ATR FOXP1 SOX6 PALB2 ADCY5 RUFY3 KCNRG COL27A1 KLF3 UNKL DENND1B MAFG ZNF235 WAC ZNF439 CNRIP1 FLNC ZNF546 BTNL9 CCDC191 RPL34 SHISA7 ARHGEF6 MPIG6B CUL4B PXDN SPRED3 ALDH9A1 CHD6

Column: 41598_2025_20489_MOESM1_ESM.pdf-504-C3orf59
Genes (27): ZNHIT6 COL15A1 BSPRY ABHD5 TEF MYO3A PCDHA6 COL8A2 TACC1 DNAH10 KLHL23 LTBP1 ADAMTS6 LRRC37A NRDE2 COL3A1 ERC2 SLC5A9 GALNTL6 HCFC2 BHMT BRAF GPRC5B LPL WLS BTBD8 NXPH2

Column: 41598_2025_20489_MOESM1_ESM.pdf-505-PDE2A
Genes (29): ZFYVE1 APOLD1 IGDCC4 CLDN10 SLC7A1 NPHP4 PRPF38B BEAN1 CCDC28A LNPK PMS1 RNF214 SYN2 BTD OR6B3 TP63 C1orf115 SLC25A15 ALX3 ENDOU SYNM PHLDB1 WBP2NL BCL6B CSMD1 AMIGO1 LETMD1 SERBP1 EMX2

Column: 41598_2025_20489_MOESM1_ESM.pdf-506-ABCD3
Genes (28): MYCT1 GRIK1 SLTM DCAF12L2 PMS2 ZNF710 BMX ZBTB7C QTRT2 TSC2 TSPAN2 ZNF124 POLR1B UNC13B COL12A1 STAB2 ZC3H4 CAPS2 ELK4 TP53INP1 ZNF714 SS18 DUSP18 ZSCAN32 SOX4 EIF3E CABIN1 VIT

Column: 41598_2025_20489_MOESM1_ESM.pdf-507-DIDO1
Genes (32): SLIT3 ZNF484 ADAMTS9 ZRANB3 PEAR1 NISCH SEMA3D WNT8A ZFAND4 TLR5 PEX5 SGK3 NARS2 KLK4 PDLIM3 SYNJ2BP GABRA4 ERLIN1 SPRY3 STX19 RAD50 CEP57 TXLNG NLGN3 ZNF462 CCDC6 GPR88 CNGA1 VPS41 RAD18 UBQLN2 PIK3CA

Column: 41598_2025_20489_MOESM1_ESM.pdf-508-PHACTR4
Genes (31): FAM219B LAMP5 ING3 ASB7 TYW1 ZHX1 COMMD2 MYO1B HBS1L ZNF629 FLT1 RAD17 SERTAD2 RASL11A SPAG9 KCNMA1 BIVM HOXA13 FAM13A SPICE1 ARHGEF3 PGBD2 CLDN16 C2orf72 BRWD1 VSIG2 NLRP5 THAP5 MUC6 FAM217B ADGRL4

Column: 41598_2025_20489_MOESM1_ESM.pdf-509-MTRF1
Genes (30): NID1 ITGB8 CILP PCDHB5 IL36R TRO LAMA3 DDX31 C10orf90 ZFYVE9 RNF20 SLC44A3 NT5DC3 NR5A2 C3orf70 NAA30 ZNF676 SOX5 ALDH1L1 TMEM63A ITPRID1 FMO2 LRRN4CL GEMIN4 UGCG OR2W3 CDH12 SLC35G6 RPS23 ZNF613

Column: 41598_2025_20489_MOESM1_ESM.pdf-510-CCDC8
Genes (31): ANKRD13A GAB2 FRYL MLANA POFUT1 CTH PRDM4 TMEM170A PRKCE LTBP4 PBOV1 TGDS FAM43B NPY5R GPR20 STAC2 ELF1 TTPA HEPACAM PPP3CB IL20RA OR2L3 LRRC17 PCDHGA9 HACL1 PAK5 TMTC1 ZFP62 ZBTB5 CASQ2 SEC22C
